Paper: PMC4073816
Gene lists read by software from the paper's tables and supplementary files (Rummagene). Names were converted to human gene symbols, whatever the organism studied; row order is not kept.

Column: 1471-2105-15-193-S2.xlsx-139CpGs-Symbol
Caption: of them being located in CpG islands, mostly close to the TSS (Additional file **2**)  Additional file 2Contains detailed information about the 139 most salient CpGs  Click here for file
Genes (113): ACAA2, ADCY8, ALX4, ANOS1, ATP8A2, BHMT, CCDC181, CCL18, CD164L2, CDKN2A, CLTCL1, CNTNAP2, CTNND2, DCC, DCD, DGKI, DPYS, EBF1, EDNRB, ELMO1, EPB41L3, EPHA10, EYA4, FGF10, GALR1, GATA4, GPR26, GPR6, GREM1, GRM2, GRM7, GSX1, HCN1, HOXB8, HOXC10, HTR5A, IRX2, ITGA8, KCNA5, KCNB2, KCNC1, KCNIP2, KCNK10, KHDRBS2, LRRTM1, MAD1L1, MSC, MYOD1, NEFM, NETO1, NID2, NOL4, NPTX2, NRN1, NRSN1, NT5DC2, OLIG2, ONECUT2, OPCML, PAX3, PCDH11Y, PCDHAC1, PCDHB15, PCDHB2, PCDHGB7, PCDHGC4, PDE1C, PDE4B, PDE4C, PEG10, PENK, PIR, POU4F2, POU4F3, PPP1R9A, PRKCG, PRLHR, PTGDR, PTGER3, PTPRR, PTPRT, RASL12, RAX, RBP1, RGS7, RTP1, RXFP3, SCGN, SIX6, SLC12A5, SLC5A7, SLC5A8, SORCS1, SOX1, SOX11, SOX14, SOX17, SOX21, SPAG6, ST6GALNAC3, TBX20, TLX2, TRHDE, TRIO, TRPA1, TRPM3, TSLP, VSX2, WT1, ZIC1, ZNF135, ZNF177, ZNF540
